Paper: PMC9986671 (part 33 of 57)
Source: Rummagene, which extracts columns of genes from supplementary tables. Genes are given as human symbols even where the study used another organism, and not in the table's order.

Column: 41598_2023_30892_MOESM3_ESM.xlsx-GSE44770-Unnamed_553
Caption: infection (Fig. 1a and Supplementary 1). Pathway Analysis of upregulated genes showed AGE-RAGE and p5**3**  Supplementary Information 3
Genes (17): ANGPTL6 AOAH BPTF BTBD7 CAPRIN1 CDK2AP1 DDC DLL4 DNMT3A KLF5 MAML1 MAP6 NEIL1 NME2 SCUBE1 SPTBN1 ZCCHC7

Column: 41598_2023_30892_MOESM3_ESM.xlsx-GSE44770-Unnamed_554
Caption: infection (Fig. 1a and Supplementary 1). Pathway Analysis of upregulated genes showed AGE-RAGE and p5**3**  Supplementary Information 3
Genes (17): ACBD6 ATP1A1 BRWD1 CLEC16A EEF2KMT EXOC4 GNA13 H3C10 KLF9 NEB OBSL1 RABGAP1L RPL34 SPTY2D1 TENT2 THPO TOPORS

Column: 41598_2023_30892_MOESM3_ESM.xlsx-GSE44770-Unnamed_555
Caption: infection (Fig. 1a and Supplementary 1). Pathway Analysis of upregulated genes showed AGE-RAGE and p5**3**  Supplementary Information 3
Genes (17): ANGPTL3 ARHGAP17 CBX5 CDH20 CHERP CIDEA DCUN1D4 DLL1 H3C4 LPIN1 LRP10 MUC1 PI15 RHOA RRP1 TMEM164 TRAF1

Column: 41598_2023_30892_MOESM3_ESM.xlsx-GSE44770-Unnamed_556
Caption: infection (Fig. 1a and Supplementary 1). Pathway Analysis of upregulated genes showed AGE-RAGE and p5**3**  Supplementary Information 3
Genes (17): ACBD3 ADIPOR1 CDH22 CDR2 GADD45G GLS NBEA NIBAN2 NME1 NONO NT5DC4 POLR3K PPL RGR SASH1 TRAF7 TSEN54

Column: 41598_2023_30892_MOESM3_ESM.xlsx-GSE44770-Unnamed_557
Caption: infection (Fig. 1a and Supplementary 1). Pathway Analysis of upregulated genes showed AGE-RAGE and p5**3**  Supplementary Information 3
Genes (17): ARFRP1 BANP ELK4 FXR1 GNA12 GRSF1 KMT5B LONRF3 LTBP1 P4HA1 RPS26 RPUSD4 TBCD TNRC6B TRAF3 USP25 WDR25

Column: 41598_2023_30892_MOESM3_ESM.xlsx-GSE44770-Unnamed_558
Caption: infection (Fig. 1a and Supplementary 1). Pathway Analysis of upregulated genes showed AGE-RAGE and p5**3**  Supplementary Information 3
Genes (17): B4GALT1 BET1 CBX4 DNAJC12 DNAJC5 FUBP3 GPS2 HES1 NFX1 NSD1 PABIR1 RETREG2 SLC26A7 VASP ZFP36L2 ZNF184 ZNHIT1

Column: 41598_2023_30892_MOESM3_ESM.xlsx-GSE44770-Unnamed_559
Caption: infection (Fig. 1a and Supplementary 1). Pathway Analysis of upregulated genes showed AGE-RAGE and p5**3**  Supplementary Information 3
Genes (17): ADCY5 DNAJC9 EFHB HSPA2 LRIG2 LSM11 MAPRE1 PKD1 RPL14 RPS29 SPRY4 STXBP5 TMEM123 VAT1 WDSUB1 WNT3A ZMIZ1

Column: 41598_2023_30892_MOESM3_ESM.xlsx-GSE44770-Unnamed_560
Caption: infection (Fig. 1a and Supplementary 1). Pathway Analysis of upregulated genes showed AGE-RAGE and p5**3**  Supplementary Information 3
Genes (17): ANKRD54 ATP6V0A1 ATP6V0C CNIH3 CORO6 DPP6 EDNRB EIF2S2 GNPDA2 LRP1B NOS3 PPP4R1 SLC38A12 STK11IP TM9SF3 WDR90 ZNF512

Column: 41598_2023_30892_MOESM3_ESM.xlsx-GSE44770-Unnamed_561
Caption: infection (Fig. 1a and Supplementary 1). Pathway Analysis of upregulated genes showed AGE-RAGE and p5**3**  Supplementary Information 3
Genes (17): AVPI1 BLNK CREB3L2 EFNA3 EIF4E2 FGD2 FTH1 H4C11 HES7 MAN2A2 RACK1 SLC17A7 SLC26A3 SPRY2 TMEM50A VASP ZNF180

Column: 41598_2023_30892_MOESM3_ESM.xlsx-GSE44770-Unnamed_562
Caption: infection (Fig. 1a and Supplementary 1). Pathway Analysis of upregulated genes showed AGE-RAGE and p5**3**  Supplementary Information 3
Genes (16): BCL2L1 CCT6A CDKN2D CSTB DIAPH1 DYNLT5 FDXR H4C4 KIFAP3 PDE4DIP POLI RAB1A RPS15A TLX3 VAT1 ZNF282

Column: 41598_2023_30892_MOESM3_ESM.xlsx-GSE44770-Unnamed_563
Caption: infection (Fig. 1a and Supplementary 1). Pathway Analysis of upregulated genes showed AGE-RAGE and p5**3**  Supplementary Information 3
Genes (16): BNC2 CAPN13 CHMP2A CRIPTO FGFR3 HABP2 KLF10 LUC7L NFAT5 RIOK3 RPL14 RPS25 SETDB1 SLC20A1 ZFYVE21 ZMAT4

Column: 41598_2023_30892_MOESM3_ESM.xlsx-GSE44770-Unnamed_564
Caption: infection (Fig. 1a and Supplementary 1). Pathway Analysis of upregulated genes showed AGE-RAGE and p5**3**  Supplementary Information 3
Genes (16): ADNP2 CDH23 CEBPB DICER1 FUBP3 IL10RA KLF13 MAN2B1 NODAL NOL8 PIK3IP1 PTPN21 PYCR1 RPS12 SLC17A6 UCN

Column: 41598_2023_30892_MOESM3_ESM.xlsx-GSE44770-Unnamed_565
Caption: infection (Fig. 1a and Supplementary 1). Pathway Analysis of upregulated genes showed AGE-RAGE and p5**3**  Supplementary Information 3
Genes (15): ACBD3 AKAP1 ARRDC4 CYP2S1 DMAP1 EID1 GPR158 GSR INVS NIPSNAP2 PIK3C2B PIP4K2B SMARCD2 USP42 WNT2B

Column: 41598_2023_30892_MOESM3_ESM.xlsx-GSE44770-Unnamed_566
Caption: infection (Fig. 1a and Supplementary 1). Pathway Analysis of upregulated genes showed AGE-RAGE and p5**3**  Supplementary Information 3
Genes (15): ASNSD1 CPT1A GABRA2 GAS2L1 H4C8 LAPTM5 LUZP1 MACROH2A1 MEGF11 OCEL1 RPL37 RUFY2 SLC35F2 TCEAL8 THBD

Column: 41598_2023_30892_MOESM3_ESM.xlsx-GSE44770-Unnamed_567
Caption: infection (Fig. 1a and Supplementary 1). Pathway Analysis of upregulated genes showed AGE-RAGE and p5**3**  Supplementary Information 3
Genes (14): ANP32B CTDSPL2 DUS4L EIPR1 HIPK1 KIAA0513 MARK3 PPP2R5B SCRN1 SH3KBP1 SIX1 TBPL1 VASN YTHDF1

Column: 41598_2023_30892_MOESM3_ESM.xlsx-GSE44770-Unnamed_568
Caption: infection (Fig. 1a and Supplementary 1). Pathway Analysis of upregulated genes showed AGE-RAGE and p5**3**  Supplementary Information 3
Genes (15): ADGRB3 ANKS1A ATP5MC2 BPTF CGGBP1 DHRS3 DRC10 FUBP3 H4C4 IL10RB MRPS18A NR2E1 RBM15B SLC67A1 UNC93B1

Column: 41598_2023_30892_MOESM3_ESM.xlsx-GSE44770-Unnamed_569
Caption: infection (Fig. 1a and Supplementary 1). Pathway Analysis of upregulated genes showed AGE-RAGE and p5**3**  Supplementary Information 3
Genes (15): ADAT3 CRIPTO HAPLN4 JUNB LATS1 PHACTR3 RALGPS2 RPL36A RPS21 SPECC1 SPRED1 TIAM2 TPK1 UBTD1 ZNF276

Column: 41598_2023_30892_MOESM3_ESM.xlsx-GSE44770-Unnamed_570
Caption: infection (Fig. 1a and Supplementary 1). Pathway Analysis of upregulated genes showed AGE-RAGE and p5**3**  Supplementary Information 3
Genes (15): ANKRD6 ARHGAP10 DCP1B DEF6 F12 H4C6 IER2 MAP4K3 NSL1 PAPPA PHACTR1 PIF1 PPP2R5E SLC60A1 SMAD3

Column: 41598_2023_30892_MOESM3_ESM.xlsx-GSE44770-Unnamed_571
Caption: infection (Fig. 1a and Supplementary 1). Pathway Analysis of upregulated genes showed AGE-RAGE and p5**3**  Supplementary Information 3
Genes (15): CASP2 CC2D1B DDX17 ECEL1 FCHSD2 GAL3ST3 IDH2 LRRTM3 PHF5A RAB20 RANBP2 SHOX2 TTLL11 TUT4 VAV3

Column: 41598_2023_30892_MOESM3_ESM.xlsx-GSE44770-Unnamed_572
Caption: infection (Fig. 1a and Supplementary 1). Pathway Analysis of upregulated genes showed AGE-RAGE and p5**3**  Supplementary Information 3
Genes (15): ACSF3 ASTE1 DAZAP1 IQGAP1 LMLN LRRTM1 NMNAT2 NUP214 PLAAT1 POLI PRMT8 RFC3 RXYLT1 SLC44A2 TMEM158

Column: 41598_2023_30892_MOESM3_ESM.xlsx-GSE44770-Unnamed_573
Caption: infection (Fig. 1a and Supplementary 1). Pathway Analysis of upregulated genes showed AGE-RAGE and p5**3**  Supplementary Information 3
Genes (15): CAMK2D GPR6 HEG1 IGLL1 MAGEF1 MECR MRPL13 MSTO1 PLPP3 POLE PTGES2 SIX2 SLC2A9 SLC44A1 ZFPM2

Column: 41598_2023_30892_MOESM3_ESM.xlsx-GSE44770-Unnamed_574
Caption: infection (Fig. 1a and Supplementary 1). Pathway Analysis of upregulated genes showed AGE-RAGE and p5**3**  Supplementary Information 3
Genes (15): AP3D1 BLCAP CITED2 DNAJB6 DOCK9 GPR148 LIMD2 MACF1 PLPP1 POLG PRKAR2B SIX3 TOP3A USP15 WSB1

Column: 41598_2023_30892_MOESM3_ESM.xlsx-GSE44770-Unnamed_575
Caption: infection (Fig. 1a and Supplementary 1). Pathway Analysis of upregulated genes showed AGE-RAGE and p5**3**  Supplementary Information 3
Genes (15): ANKRD13D COIL DDX10 HIPK3 MYRIP NME4 PECAM1 POLDIP2 PRKAR2A PRPF39 SLC2A1 TBCEL USP46 VPS54 ZFAND2A

Column: 41598_2023_30892_MOESM3_ESM.xlsx-GSE44770-Unnamed_576
Caption: infection (Fig. 1a and Supplementary 1). Pathway Analysis of upregulated genes showed AGE-RAGE and p5**3**  Supplementary Information 3
Genes (15): ANKRD35 CHMP1A DEF6 HINT1 MAOA MCM4 MED9 MYO6 POLDIP3 RHOF SLC40A1 SPCS2 TNNI2 TSFM ZAR1

Column: 41598_2023_30892_MOESM3_ESM.xlsx-GSE44770-Unnamed_577
Caption: infection (Fig. 1a and Supplementary 1). Pathway Analysis of upregulated genes showed AGE-RAGE and p5**3**  Supplementary Information 3
Genes (15): ALDH1A3 ASCC2 CATSPER3 ELAVL1 H2AX IL17RD PDP2 POU4F2 RAB3D RALGPS2 SOX12 TMTC3 USP12 XPO1 ZBTB7A

Column: 41598_2023_30892_MOESM3_ESM.xlsx-GSE44770-Unnamed_578
Caption: infection (Fig. 1a and Supplementary 1). Pathway Analysis of upregulated genes showed AGE-RAGE and p5**3**  Supplementary Information 3
Genes (14): ALDH1A2 AP3B2 CCHCR1 CTNND1 FRRS1 GTPBP2 HACE1 HK1 IER5L KBTBD2 MGST2 PPP2R5A SULF2 TNNI3

Column: 41598_2023_30892_MOESM3_ESM.xlsx-GSE44770-Unnamed_579
Caption: infection (Fig. 1a and Supplementary 1). Pathway Analysis of upregulated genes showed AGE-RAGE and p5**3**  Supplementary Information 3
Genes (15): ANKRD6 ATP1A1 BZW1 EDEM1 FIG4 GTPBP1 LRATD1 PLAG1 POLR2G RAB3GAP2 RHOA RPS3A SENP7 TOPORS TWIST1

Column: 41598_2023_30892_MOESM3_ESM.xlsx-GSE44770-Unnamed_580
Caption: infection (Fig. 1a and Supplementary 1). Pathway Analysis of upregulated genes showed AGE-RAGE and p5**3**  Supplementary Information 3
Genes (15): ALDH2 CDH13 FAM107B HCK HDLBP MED6 PPP2R5C RAB8B SEC11A SLC8A3 TM2D3 TWF1 UCK2 WBP4 ZDHHC14

Column: 41598_2023_30892_MOESM3_ESM.xlsx-GSE44770-Unnamed_581
Caption: infection (Fig. 1a and Supplementary 1). Pathway Analysis of upregulated genes showed AGE-RAGE and p5**3**  Supplementary Information 3
Genes (15): ADGRL4 DCK EDC4 GTPBP4 MKLN1 NLRC5 NR2C2 PFDN4 PSMG2 PTPN18 RHOU TMEM107 TOMM20 TOP3A VAV2

Column: 41598_2023_30892_MOESM3_ESM.xlsx-GSE44770-Unnamed_582
Caption: infection (Fig. 1a and Supplementary 1). Pathway Analysis of upregulated genes showed AGE-RAGE and p5**3**  Supplementary Information 3
Genes (15): ABCC4 ARF3 ATG12 BICRA CMIP DDX19A HDAC9 HLF IPO9 MSRB2 PALM2AKAP2 RHOF RNGTT TOB1 TXN

Column: 41598_2023_30892_MOESM3_ESM.xlsx-GSE44770-Unnamed_583
Caption: infection (Fig. 1a and Supplementary 1). Pathway Analysis of upregulated genes showed AGE-RAGE and p5**3**  Supplementary Information 3
Genes (15): AKAP1 ALDH5A1 ARF4 BIN3 FGF8 GFRA2 NUAK1 PDE4D PTPN12 RASD1 THBS1 THSD4 TMEM147 TRAPPC6A ZNF579

Column: 41598_2023_30892_MOESM3_ESM.xlsx-GSE44770-Unnamed_584
Caption: infection (Fig. 1a and Supplementary 1). Pathway Analysis of upregulated genes showed AGE-RAGE and p5**3**  Supplementary Information 3
Genes (15): CHSY1 DIS3L ENOX2 FCHSD2 GNA13 HCK MYH9 NAGLU PLCD4 PML SCFD2 TATDN2 TCEAL8 VWA1 ZSCAN22

Column: 41598_2023_30892_MOESM3_ESM.xlsx-GSE44770-Unnamed_585
Caption: infection (Fig. 1a and Supplementary 1). Pathway Analysis of upregulated genes showed AGE-RAGE and p5**3**  Supplementary Information 3
Genes (15): ABLIM3 ASXL1 B3GNT5 CHCHD3 CTCF FCGRT HMBS LIMA1 RXYLT1 SDCCAG8 SLC28A3 SNCB STC2 TMEM9 UGP2

Column: 41598_2023_30892_MOESM3_ESM.xlsx-GSE44770-Unnamed_586
Caption: infection (Fig. 1a and Supplementary 1). Pathway Analysis of upregulated genes showed AGE-RAGE and p5**3**  Supplementary Information 3
Genes (15): B3GNT2 DGKG ERBB3 FAM43A GARRE1 HCFC1R1 HES5 KLF7 MAP1A MYH9 PIGW PURA PYM1 RGS18 SLC39A9

Column: 41598_2023_30892_MOESM3_ESM.xlsx-GSE44770-Unnamed_587
Caption: infection (Fig. 1a and Supplementary 1). Pathway Analysis of upregulated genes showed AGE-RAGE and p5**3**  Supplementary Information 3
Genes (15): CSTB CYRIA HEMGN HES1 MAPT NT5E OPCML PIGV POLR3B RNF19A RPL24 RSBN1L TMEM14C TRPM8 USP14

Column: 41598_2023_30892_MOESM3_ESM.xlsx-GSE44770-Unnamed_588
Caption: infection (Fig. 1a and Supplementary 1). Pathway Analysis of upregulated genes showed AGE-RAGE and p5**3**  Supplementary Information 3
Genes (15): ASXL2 CDC50B CHRM3 EEA1 GDPD1 GNA12 GRB10 MAPK6 NLGN4Y NUP98 PDPN PYM1 SLC35E3 STOML1 TRAPPC2L

Column: 41598_2023_30892_MOESM3_ESM.xlsx-GSE44770-Unnamed_589
Caption: infection (Fig. 1a and Supplementary 1). Pathway Analysis of upregulated genes showed AGE-RAGE and p5**3**  Supplementary Information 3
Genes (15): CSF3R CSTB H2BC12 HES1 KCNIP1 KLF9 NIPBL PDX1 RPL26 SLC26A11 TBCCD1 TBL1X USP20 VASN ZDHHC24

Column: 41598_2023_30892_MOESM3_ESM.xlsx-GSE44770-Unnamed_590
Caption: infection (Fig. 1a and Supplementary 1). Pathway Analysis of upregulated genes showed AGE-RAGE and p5**3**  Supplementary Information 3
Genes (15): ABCF3 CLSTN2 FLVCR1 IER5L LZTS2 MAP4K4 MYCBP PDE10A PI16 PUS1 RFNG RPL28 SPAG6 WTAP ZWINT

Column: 41598_2023_30892_MOESM3_ESM.xlsx-GSE44770-Unnamed_591
Caption: infection (Fig. 1a and Supplementary 1). Pathway Analysis of upregulated genes showed AGE-RAGE and p5**3**  Supplementary Information 3
Genes (14): AKAP1 ARHGAP45 DES FGFBP3 GADD45G GLTP LIN9 MAF1 NOS3 PI4K2A POLM TUSC3 TXNRD1 TYMS

Column: 41598_2023_30892_MOESM3_ESM.xlsx-GSE44770-Unnamed_592
Caption: infection (Fig. 1a and Supplementary 1). Pathway Analysis of upregulated genes showed AGE-RAGE and p5**3**  Supplementary Information 3
Genes (15): ANKRD13A APPL2 CDX1 CHRM4 CMAS FBXL17 LIMK2 METTL4 PPP2CA PPP2R2C SIM2 SPG7 TSC1 TSPYL4 USP28

Column: 41598_2023_30892_MOESM3_ESM.xlsx-GSE44770-Unnamed_593
Caption: infection (Fig. 1a and Supplementary 1). Pathway Analysis of upregulated genes showed AGE-RAGE and p5**3**  Supplementary Information 3
Genes (15): CTNNA1 CTNND2 CUTC GTF2I LHFPL5 LIG3 MND1 NT5C PDE4DIP POM121 PPP2R2B RPS6KB2 SS18 TM2D3 TRAF3IP3

Column: 41598_2023_30892_MOESM3_ESM.xlsx-GSE44770-Unnamed_594
Caption: infection (Fig. 1a and Supplementary 1). Pathway Analysis of upregulated genes showed AGE-RAGE and p5**3**  Supplementary Information 3
Genes (15): ARID3A ARL6IP1 CDH8 CDS2 DDHD1 KHDC4 KIAA0513 LHFPL2 LIPG LZTFL1 MEN1 NOLC1 TBL1X TOB1 UPF1

Column: 41598_2023_30892_MOESM3_ESM.xlsx-GSE44770-Unnamed_595
Caption: infection (Fig. 1a and Supplementary 1). Pathway Analysis of upregulated genes showed AGE-RAGE and p5**3**  Supplementary Information 3
Genes (15): DCPS ELOVL6 GRHL2 KBTBD11 NKX1-2 NXF1 PARS2 PDE7A PPP2CB SKIC8 SLC44A3 SLC8A2 TLE4 TMEM131 WEE1

Column: 41598_2023_30892_MOESM3_ESM.xlsx-GSE44770-Unnamed_596
Caption: infection (Fig. 1a and Supplementary 1). Pathway Analysis of upregulated genes showed AGE-RAGE and p5**3**  Supplementary Information 3
Genes (14): ALDH3A2 CDH6 CITED2 IFNAR2 KLF2 LRAT LST1 MLH3 NFYC NIPA2 PDE10A PURA RASD1 SSBP2

Column: 41598_2023_30892_MOESM3_ESM.xlsx-GSE44770-Unnamed_597
Caption: infection (Fig. 1a and Supplementary 1). Pathway Analysis of upregulated genes showed AGE-RAGE and p5**3**  Supplementary Information 3
Genes (13): DLC1 DPM2 DYNLL1 HES7 MAPK7 MTHFD1L OLA1 PML RIMS2 RPS14 RPS9 SPRY1 SSBP4

Column: 41598_2023_30892_MOESM3_ESM.xlsx-GSE44770-Unnamed_598
Caption: infection (Fig. 1a and Supplementary 1). Pathway Analysis of upregulated genes showed AGE-RAGE and p5**3**  Supplementary Information 3
Genes (13): ANAPC10 CCBE1 ENOX1 F2RL1 FAM120C KBTBD8 PRPF3 RPH3A SIRT1 SNRPN SRA1 TCEAL1 ZNF609

Column: 41598_2023_30892_MOESM3_ESM.xlsx-GSE44770-Unnamed_599
Caption: infection (Fig. 1a and Supplementary 1). Pathway Analysis of upregulated genes showed AGE-RAGE and p5**3**  Supplementary Information 3
Genes (13): ANAPC11 CEP135 FIBCD1 FRAT1 KLF6 METTL5 NEUROG1 PPP2R3C RIMS4 SIPA1L2 SPNS1 TRIP13 VAMP8

Column: 41598_2023_30892_MOESM3_ESM.xlsx-GSE44770-Unnamed_600
Caption: infection (Fig. 1a and Supplementary 1). Pathway Analysis of upregulated genes showed AGE-RAGE and p5**3**  Supplementary Information 3
Genes (13): ANKRD46 ATP6V1A GABRD HDLBP HPCAL4 LDHA LRIG1 NIN NUCKS1 PSMA4 RIMS3 RPS19 TRAM2

Column: 41598_2023_30892_MOESM3_ESM.xlsx-GSE44770-Unnamed_601
Caption: infection (Fig. 1a and Supplementary 1). Pathway Analysis of upregulated genes showed AGE-RAGE and p5**3**  Supplementary Information 3
Genes (13): APC COIL COMT EID1 GINS1 HES1 PELI1 PPP4C RPL18A RTL6 TMEM140 TPM1 ZCCHC7

Column: 41598_2023_30892_MOESM3_ESM.xlsx-GSE44770-Unnamed_602
Caption: infection (Fig. 1a and Supplementary 1). Pathway Analysis of upregulated genes showed AGE-RAGE and p5**3**  Supplementary Information 3
Genes (13): AR BTF3L4 CDH2 COMP F2R HINT3 HOXA13 MAPK4 PSAT1 RIC8B SVIL TBC1D10C VAMP1

Column: 41598_2023_30892_MOESM3_ESM.xlsx-GSE44770-Unnamed_603
Caption: infection (Fig. 1a and Supplementary 1). Pathway Analysis of upregulated genes showed AGE-RAGE and p5**3**  Supplementary Information 3
Genes (13): BTRC CHCHD4 CLDN5 DOLPP1 HLA-DQA1 IGBP1 MTX1 SLC22A16 STK4 THOC1 TMEM145 TUBB3 ZNF236

Column: 41598_2023_30892_MOESM3_ESM.xlsx-GSE44770-Unnamed_604
Caption: infection (Fig. 1a and Supplementary 1). Pathway Analysis of upregulated genes showed AGE-RAGE and p5**3**  Supplementary Information 3
Genes (13): ANKRD7 BASP1 BMPER FDFT1 LEP NFYA RPS11 SACK1G SALL3 SLC5A8 TRAFD1 VAMP5 ZNF184

Column: 41598_2023_30892_MOESM3_ESM.xlsx-GSE44770-Unnamed_605
Caption: infection (Fig. 1a and Supplementary 1). Pathway Analysis of upregulated genes showed AGE-RAGE and p5**3**  Supplementary Information 3
Genes (13): B2M DLD DPP7 FRMD4A H2AC8 LIMK2 PLK4 RALGPS2 RBP4 SIRPA SLCO2B1 TENT5C VPS41

Column: 41598_2023_30892_MOESM3_ESM.xlsx-GSE44770-Unnamed_606
Caption: infection (Fig. 1a and Supplementary 1). Pathway Analysis of upregulated genes showed AGE-RAGE and p5**3**  Supplementary Information 3
Genes (13): ARF6 IZUMO1 MACROD1 PDE8B PHYH RFX4 SGTA SPAG1 SUSD1 TBC1D10B TMEM127 VRK2 ZNF143

Column: 41598_2023_30892_MOESM3_ESM.xlsx-GSE44770-Unnamed_607
Caption: infection (Fig. 1a and Supplementary 1). Pathway Analysis of upregulated genes showed AGE-RAGE and p5**3**  Supplementary Information 3
Genes (13): COG8 ESF1 GRB10 JUND KREMEN1 LHFPL2 LMO4 NGEF SCLT1 STAU2 TASP1 TMEM131 VRK3

Column: 41598_2023_30892_MOESM3_ESM.xlsx-GSE44770-Unnamed_608
Caption: infection (Fig. 1a and Supplementary 1). Pathway Analysis of upregulated genes showed AGE-RAGE and p5**3**  Supplementary Information 3
Genes (13): ATP6V1H AVPR1A HS3ST3A1 LMO3 PAPOLA PPIL4 PSMA7 RAB11A SP110 TBL1XR1 TEX2 WDR59 ZNF180

Column: 41598_2023_30892_MOESM3_ESM.xlsx-GSE44770-Unnamed_609
Caption: infection (Fig. 1a and Supplementary 1). Pathway Analysis of upregulated genes showed AGE-RAGE and p5**3**  Supplementary Information 3
Genes (13): ABCB4 ALG13 ATP6V1D CHKB COG4 DEK DGKZ LZTS2 MDFIC PDP2 TIPRL TNRC6B UNG

Column: 41598_2023_30892_MOESM3_ESM.xlsx-GSE44770-Unnamed_610
Caption: infection (Fig. 1a and Supplementary 1). Pathway Analysis of upregulated genes showed AGE-RAGE and p5**3**  Supplementary Information 3
Genes (13): APP ARID5B B3GNT2 BPTF HLA-A HOMER1 RELL1 SHCBP1 SHOX2 STK32C SYPL1 TMEM65 XPOT

Column: 41598_2023_30892_MOESM3_ESM.xlsx-GSE44770-Unnamed_611
Caption: infection (Fig. 1a and Supplementary 1). Pathway Analysis of upregulated genes showed AGE-RAGE and p5**3**  Supplementary Information 3
Genes (12): ATP6V1F CDYL CHKA GSTA4 IL20RA LEO1 RHOU RUNX1 SCLY SLC39A3 TEX9 VEZT

Column: 41598_2023_30892_MOESM3_ESM.xlsx-GSE44770-Unnamed_612
Caption: infection (Fig. 1a and Supplementary 1). Pathway Analysis of upregulated genes showed AGE-RAGE and p5**3**  Supplementary Information 3
Genes (13): ABCG4 CD302 CEPT1 DMWD HSPA9 KCTD3 PCDHAC1 PLK2 POR PRKRA RBMX SLC5A1 VIPR2

Column: 41598_2023_30892_MOESM3_ESM.xlsx-GSE44770-Unnamed_613
Caption: infection (Fig. 1a and Supplementary 1). Pathway Analysis of upregulated genes showed AGE-RAGE and p5**3**  Supplementary Information 3
Genes (11): CALML5 DPM1 EXTL3 IFNAR2 KBTBD2 PTCH1 THY1 TNIK TYSND1 XRN2 ZCCHC7

Column: 41598_2023_30892_MOESM3_ESM.xlsx-GSE44770-Unnamed_614
Caption: infection (Fig. 1a and Supplementary 1). Pathway Analysis of upregulated genes showed AGE-RAGE and p5**3**  Supplementary Information 3
Genes (12): ADIPOR2 CAPZA2 DNAJC16 MYCN PITPNB SDCCAG8 SLC30A10 TCTA TLE3 TLN1 WDR53 YKT6

Column: 41598_2023_30892_MOESM3_ESM.xlsx-GSE44770-Unnamed_615
Caption: infection (Fig. 1a and Supplementary 1). Pathway Analysis of upregulated genes showed AGE-RAGE and p5**3**  Supplementary Information 3
Genes (10): AURKAIP1 AVPI1 EIF2S1 ELL2 GRIN2A SNRPA SUPT16H TBL1XR1 USP9X ZFP36L1

Column: 41598_2023_30892_MOESM3_ESM.xlsx-GSE44770-Unnamed_616
Caption: infection (Fig. 1a and Supplementary 1). Pathway Analysis of upregulated genes showed AGE-RAGE and p5**3**  Supplementary Information 3
Genes (12): ACSF2 CBLB ELMO1 MATN2 NDUFA10 NOTCH2 PRKAR2A PRORP SCUBE3 TWF2 USP7 YLPM1

Column: 41598_2023_30892_MOESM3_ESM.xlsx-GSE44770-Unnamed_617
Caption: infection (Fig. 1a and Supplementary 1). Pathway Analysis of upregulated genes showed AGE-RAGE and p5**3**  Supplementary Information 3
Genes (11): CSTB EFNB3 FOSL2 HS6ST3 INPP5D INSIG2 KCNMB4 SEMA6A SMAD7 TATDN3 TMCO4

Column: 41598_2023_30892_MOESM3_ESM.xlsx-GSE44770-Unnamed_618
Caption: infection (Fig. 1a and Supplementary 1). Pathway Analysis of upregulated genes showed AGE-RAGE and p5**3**  Supplementary Information 3
Genes (11): ABHD2 COQ4 EME2 FERD3L H3C8 RELL1 SEMA6D SLC20A2 SLC9D1 TMEM125 ZBTB7C

Column: 41598_2023_30892_MOESM3_ESM.xlsx-GSE44770-Unnamed_619
Caption: infection (Fig. 1a and Supplementary 1). Pathway Analysis of upregulated genes showed AGE-RAGE and p5**3**  Supplementary Information 3
Genes (12): DLG1 GATAD2A H3C2 HCFC1R1 HNRNPL IPMK ITPR2 LYN RAI14 SOX9 UBB ZDHHC20

Column: 41598_2023_30892_MOESM3_ESM.xlsx-GSE44770-Unnamed_620
Caption: infection (Fig. 1a and Supplementary 1). Pathway Analysis of upregulated genes showed AGE-RAGE and p5**3**  Supplementary Information 3
Genes (12): ABCA5 AKAP7 ARHGAP17 DYRK1A EHD4 FPGS PATZ1 PI4KA RASAL1 RIPK1 SOX6 TMEM60

Column: 41598_2023_30892_MOESM3_ESM.xlsx-GSE44770-Unnamed_621
Caption: infection (Fig. 1a and Supplementary 1). Pathway Analysis of upregulated genes showed AGE-RAGE and p5**3**  Supplementary Information 3
Genes (12): ABHD6 ADIPOR2 AKAP6 GPR12 H3C6 HSPA9 OGDH SAE1 SPSB1 TMEM38A TNS3 VRK1

Column: 41598_2023_30892_MOESM3_ESM.xlsx-GSE44770-Unnamed_622
Caption: infection (Fig. 1a and Supplementary 1). Pathway Analysis of upregulated genes showed AGE-RAGE and p5**3**  Supplementary Information 3
Genes (12): CADM2 KLHDC3 LPP PDHX PHETA1 PSMC2 PUS1 REL SCEL USP36 VASP VRK3

Column: 41598_2023_30892_MOESM3_ESM.xlsx-GSE44770-Unnamed_623
Caption: infection (Fig. 1a and Supplementary 1). Pathway Analysis of upregulated genes showed AGE-RAGE and p5**3**  Supplementary Information 3
Genes (12): ABHD5 AGER ARHGAP45 CBX7 GRIN2C IL1R1 LEMD2 LMNA MACO1 OGFR STK11IP USP31

Column: 41598_2023_30892_MOESM3_ESM.xlsx-GSE44770-Unnamed_624
Caption: infection (Fig. 1a and Supplementary 1). Pathway Analysis of upregulated genes showed AGE-RAGE and p5**3**  Supplementary Information 3
Genes (12): AEBP1 ANXA11 BCL11A BTG2 CTNNA1 FLI1 HDDC2 LEMD1 OPN3 SLC35H1 USP32 ZFP36L1

Column: 41598_2023_30892_MOESM3_ESM.xlsx-GSE44770-Unnamed_625
Caption: infection (Fig. 1a and Supplementary 1). Pathway Analysis of upregulated genes showed AGE-RAGE and p5**3**  Supplementary Information 3
Genes (12): ACBD4 ATP1B1 CDKN1A DBI DISP2 MAP4K3 PARVB PCDHGA10 RASAL2 SLC35C1 TMEM125 UBE2D2

Column: 41598_2023_30892_MOESM3_ESM.xlsx-GSE44770-Unnamed_626
Caption: infection (Fig. 1a and Supplementary 1). Pathway Analysis of upregulated genes showed AGE-RAGE and p5**3**  Supplementary Information 3
Genes (12): ABTB2 ANKRD40 EBF2 HSPBP1 MYADM NQO1 PODXL POU2F1 SRPK1 UBE2D1 WDR48 YBX1

Column: 41598_2023_30892_MOESM3_ESM.xlsx-GSE44770-Unnamed_627
Caption: infection (Fig. 1a and Supplementary 1). Pathway Analysis of upregulated genes showed AGE-RAGE and p5**3**  Supplementary Information 3
Genes (12): ACSL4 ATP5MC1 BTG1 LONRF2 NFYB PARP11 PCDHGA11 PTCH2 RAD51AP1 SAT1 STAMBP XPR1

Column: 41598_2023_30892_MOESM3_ESM.xlsx-GSE44770-Unnamed_628
Caption: infection (Fig. 1a and Supplementary 1). Pathway Analysis of upregulated genes showed AGE-RAGE and p5**3**  Supplementary Information 3
Genes (12): C1GALT1 CBX1 CMBL ERG MOCS3 OGA PCDHGA12 RPS25 SNAPC5 STIP1 YY1 ZCCHC7

Column: 41598_2023_30892_MOESM3_ESM.xlsx-GSE44770-Unnamed_629
Caption: infection (Fig. 1a and Supplementary 1). Pathway Analysis of upregulated genes showed AGE-RAGE and p5**3**  Supplementary Information 3
Genes (12): AKR1B10 ARHGAP28 CBX7 DOP1A ELL IGFBP7 ISYNA1 OR10C1 PLAC8L1 RBM3 RHCG STK10

Column: 41598_2023_30892_MOESM3_ESM.xlsx-GSE44770-Unnamed_630
Caption: infection (Fig. 1a and Supplementary 1). Pathway Analysis of upregulated genes showed AGE-RAGE and p5**3**  Supplementary Information 3
Genes (12): AFG3L2 CABP1 CBX5 CLEC4F FLCN HELZ HRK PHF20 RPS21 SLC15A3 SMCHD1 TUBE1

Column: 41598_2023_30892_MOESM3_ESM.xlsx-GSE44770-Unnamed_631
Caption: infection (Fig. 1a and Supplementary 1). Pathway Analysis of upregulated genes showed AGE-RAGE and p5**3**  Supplementary Information 3
Genes (12): ADGRG5 CC2D1B GPR27 HSPA2 MAD1L1 PTCH1 SACK1H SESN2 SORBS2 SPRED1 TCF25 TIAM1

Column: 41598_2023_30892_MOESM3_ESM.xlsx-GSE44770-Unnamed_632
Caption: infection (Fig. 1a and Supplementary 1). Pathway Analysis of upregulated genes showed AGE-RAGE and p5**3**  Supplementary Information 3
Genes (12): CD164 CLTC DAZAP1 DBP EPHX2 GPR26 KATNAL2 LHFPL2 RACK1 RTN4R SACK1G SLC25A40

Column: 41598_2023_30892_MOESM3_ESM.xlsx-GSE44770-Unnamed_633
Caption: infection (Fig. 1a and Supplementary 1). Pathway Analysis of upregulated genes showed AGE-RAGE and p5**3**  Supplementary Information 3
Genes (12): ABHD4 CBX1 CITED2 COQ4 HRH3 KPNA4 OSBPL8 PIGZ RANBP6 SLC33A2 SRP54 XRN2

Column: 41598_2023_30892_MOESM3_ESM.xlsx-GSE44770-Unnamed_634
Caption: infection (Fig. 1a and Supplementary 1). Pathway Analysis of upregulated genes showed AGE-RAGE and p5**3**  Supplementary Information 3
Genes (11): ARHGAP28 FEV LYVE1 MFSD1 MOAP1 PIM3 RCSD1 TLN2 TSLIG1 UBC UBR2

Column: 41598_2023_30892_MOESM3_ESM.xlsx-GSE44770-Unnamed_635
Caption: infection (Fig. 1a and Supplementary 1). Pathway Analysis of upregulated genes showed AGE-RAGE and p5**3**  Supplementary Information 3
Genes (12): ABHD5 ADO ANKRA2 CHMP2A GUSB JPH1 KPNA3 LILRB4 MPST RAB4A SRA1 TDRD3

Column: 41598_2023_30892_MOESM3_ESM.xlsx-GSE44770-Unnamed_636
Caption: infection (Fig. 1a and Supplementary 1). Pathway Analysis of upregulated genes showed AGE-RAGE and p5**3**  Supplementary Information 3
Genes (12): BRWD1 CHMP1B CPSF1 ING1 JPH3 KLC1 MLH3 POLH SLC22A3 SMAD7 TOR1A ZBTB39

Column: 41598_2023_30892_MOESM3_ESM.xlsx-GSE44770-Unnamed_637
Caption: infection (Fig. 1a and Supplementary 1). Pathway Analysis of upregulated genes showed AGE-RAGE and p5**3**  Supplementary Information 3
Genes (12): CBX4 ELOVL4 FANCM GLI3 GRSF1 GSTA4 H2AZ1 MAOA NEUROD1 NFKBIA RSPRY1 UBE2E3

Column: 41598_2023_30892_MOESM3_ESM.xlsx-GSE44770-Unnamed_638
Caption: infection (Fig. 1a and Supplementary 1). Pathway Analysis of upregulated genes showed AGE-RAGE and p5**3**  Supplementary Information 3
Genes (12): ATP5PB CBX3 CCDC12 CR1L CYB561D2 FGFR3 FOXP4 MANBA NEUROD2 RIPK4 SEPSECS SLC22A2

Column: 41598_2023_30892_MOESM3_ESM.xlsx-GSE44770-Unnamed_639
Caption: infection (Fig. 1a and Supplementary 1). Pathway Analysis of upregulated genes showed AGE-RAGE and p5**3**  Supplementary Information 3
Genes (11): COQ2 CPSF3 GPRC5B GSTA3 HAT1 MUS81 RHOG SUPV3L1 TRAPPC4 TSHZ2 ZNF787

Column: 41598_2023_30892_MOESM3_ESM.xlsx-GSE44770-Unnamed_640
Caption: infection (Fig. 1a and Supplementary 1). Pathway Analysis of upregulated genes showed AGE-RAGE and p5**3**  Supplementary Information 3
Genes (12): AMACR B4GALT3 DRD1 IDH1 ING3 KREMEN2 LRRC7 MAPKAPK2 OSBPL3 QPCT TEX261 TRAPPC6A

Column: 41598_2023_30892_MOESM3_ESM.xlsx-GSE44770-Unnamed_641
Caption: infection (Fig. 1a and Supplementary 1). Pathway Analysis of upregulated genes showed AGE-RAGE and p5**3**  Supplementary Information 3
Genes (12): CBFA2T3 CBX2 KCNMA1 LATS2 MAPKAPK5 RAB3GAP1 RADIL SIX1 TMTC1 TNK2 TPPP UBL3

Column: 41598_2023_30892_MOESM3_ESM.xlsx-GSE44770-Unnamed_642
Caption: infection (Fig. 1a and Supplementary 1). Pathway Analysis of upregulated genes showed AGE-RAGE and p5**3**  Supplementary Information 3
Genes (12): BRWD1 CDC42EP3 ENSA FANCC HFE IDH2 KLK3 KPNB1 MAP2K5 OPLAH RABEP1 VAV1

Column: 41598_2023_30892_MOESM3_ESM.xlsx-GSE44770-Unnamed_643
Caption: infection (Fig. 1a and Supplementary 1). Pathway Analysis of upregulated genes showed AGE-RAGE and p5**3**  Supplementary Information 3
Genes (12): DHCR24 GRSF1 HELZ INPP5A LRRC3B LRRC58 NME7 PLXNA4 RRP12 SENP5 THRAP3 TOMM20

Column: 41598_2023_30892_MOESM3_ESM.xlsx-GSE44770-Unnamed_644
Caption: infection (Fig. 1a and Supplementary 1). Pathway Analysis of upregulated genes showed AGE-RAGE and p5**3**  Supplementary Information 3
Genes (12): AKT1S1 BTBD9 CA5A DRD5 EFNA2 FGFR2 FRG1 JARID2 MAP6 MDFI PFKFB3 TATDN3

Column: 41598_2023_30892_MOESM3_ESM.xlsx-GSE44770-Unnamed_645
Caption: infection (Fig. 1a and Supplementary 1). Pathway Analysis of upregulated genes showed AGE-RAGE and p5**3**  Supplementary Information 3
Genes (12): BAMBI BMPER CIC COPS4 FGFR1 MAZ PELI2 PFDN2 SIX2 TLR9 TMEM132D TRPM7

Column: 41598_2023_30892_MOESM3_ESM.xlsx-GSE44770-Unnamed_646
Caption: infection (Fig. 1a and Supplementary 1). Pathway Analysis of upregulated genes showed AGE-RAGE and p5**3**  Supplementary Information 3
Genes (12): ABCD4 ALDOA ARHGDIB CNOT4 FOXO3 HAGH PXMP2 SEC16B SEZ6 SIX3 STXBP6 ZNF367
